Paper: PMC4886650
Source: Rummagene, which extracts columns of genes from supplementary tables. Genes are given as human symbols even where the study used another organism, and not in the table's order.

Column: srep27005-s2.xls-Differential_genes_0hr-Unnamed_0
Caption: Supplementary Table S2
Genes (1197): ABCA2 ABHD15 ABHD17A ABHD17C ABI3 ACTN1 ACTN4 ACVR1C ADAM12 ADAM19 ADAM8 ADAMTS4 ADAMTSL2 ADAP1 ADCY7 ADCY9 ADGRA3 ADGRB2 ADGRE1 ADGRG1 ADGRG5 ADRB2 ADTRP AEBP1 AGAP1 AGAP3 AGFG2 AGMAT AGO4 AHDC1 AHNAK AIF1 AIM2 AK5 ALB ALDH7A1 ALOX5AP ALPK1 AMZ1 ANG ANK1 ANKRD13B ANKRD34A ANKRD35 ANXA2 ANXA4 ANXA5 AOAH AP1S3 AP3B2 APBA2 APMAP APOBEC3C APOBEC3D APOBEC3F APOBEC3G APOBEC3H APOBR APOL3 APP ARHGAP11A ARHGAP18 ARHGAP20 ARHGAP25 ARHGAP26 ARHGAP35 ARHGEF12 ARHGEF28 ARHGEF4 ARID5B ARMCX1 ARMCX2 ARMH1 ARPC5L ARRDC2 ARRDC4 ASB2 ASCL2 ASIC1 ASIC4 ASMT ATL1 ATP2B4 ATP8A2 ATP9A ATXN7L1 AUTS2 AVIL AXDND1 B3GALT2 B3GAT1 B3GNT5 B3GNT8 B4GALT2 BACH2 BATF3 BCL2L14 BCL9L BEND5 BEX1 BEX2 BEX3 BFSP1 BHLHE40 BLK BMP1 BMPR1A BTBD3 C12orf75 C14orf132 C15orf62 C17orf58 C19orf18 C19orf33 C1orf115 C1orf21 C3orf52 C4BPB CA6 CACNA2D2 CACNB3 CADM1 CALHM2 CAMK2N1 CARMIL1 CARMIL3 CASP10 CBR3 CBS CCDC102B CCDC106 CCDC74B CCL20 CCL23 CCL3 CCL3L3 CCL4 CCL5 CCND3 CCNE1 CCR1 CCR2 CCR5 CCR6 CCR7 CD101 CD226 CD244 CD248 CD274 CD28 CD300A CD300C CD3G CD5 CD55 CD58 CD68 CD70 CD84 CD8A CD9 CD99 CDC14C CDCA7 CDCA7L CDH1 CDHR1 CDHR3 CDKN1A CDKN2A CDR2 CDS1 CEACAM19 CEBPA CEBPD CENPF CEP128 CERCAM CERK CERS6 CFAP92 CFH CFHR3 CFP CHAC1 CHD7 CHML CHMP7 CHRNA6 CHST11 CHST12 CHST15 CHST7 CIART CIDEB CIITA CISH CITED2 CKAP2 CKB CKLF CKLF-CMTM1 CLCF1 CLDND2 CLEC11A CLIC1 CLIC3 CLMB CLN5 CLSPN CLSTN3 CLTRN CLU CMC1 CMKLR1 CMTM2 CMTM8 CNN3 COL18A1 COL5A1 COL6A1 COL6A2 COLGALT2 CORO1C CPAMD8 CPEB1 CPEB2 CPLX3 CPNE5 CPNE7 CPO CPT1A CR2 CREB3L2 CREB5 CRIP1 CRYBG2 CST3 CST7 CTBP2 CTNNA1 CTSC CTSD CTSH CTSW CX3CR1 CXADR CXCL10 CXCL11 CXCL9 CXCR2 CXCR3 CXCR6 CXXC4 CXXC5 CYBA CYP2J2 CYP4F22 CYRIA CYTH3 DACT1 DACT3 DAPK2 DBP DCBLD1 DCBLD2 DCHS1 DENND3 DENND5A DEPDC7 DGAT2 DHRS2 DHRS3 DIAPH2 DIP2C DISC1 DKK3 DLC1 DLG3 DLG5 DLL3 DMRTC1 DNAH10 DNAH11 DNAH6 DNAJC6 DOK2 DPP10 DPY19L1 DPYSL2 DRC11 DRC2 DSC1 DSE DTHD1 DUSP10 DUSP2 DUSP4 DUSP8 E2F5 ECHDC3 ECRG4 EDAR EDN1 EEIG2 EFCC1 EFHD2 EFNA1 EFNA3 EFNA5 EHD3 EIF4EBP1 ELOVL4 ELOVL6 ENC1 ENPP2 ENPP5 EOMES EPB41L4A EPDR1 EPHA4 EPHB4 EPHX2 EPHX4 EPPK1 EPS8L1 EPSTI1 ERN1 EVA1B EVC EVC2 EXPH5 F2R F8 FAAH2 FADS1 FAM110C FAM117B FAM131B FAM13A FAM153A FAM167A FAM171A1 FAM171B FAM184A FAM241A FAM43A FAM53B FANCA FANCL FAP FAR2 FASLG FBLN5 FBLN7 FBP1 FBXL13 FCGBP FCGR3A FCGR3B FCHO2 FCRL3 FERMT3 FEZ1 FGF22 FGFBP1 FGFBP2 FGL2 FGR FKBP1B FLNA FOSL2 FOXD1 FOXD2 FOXP4 FRMD4B FST FZD2 FZD4 FZD6 GAB2 GAB3 GABARAPL1 GAL3ST1 GAL3ST4 GALM GALNT3 GALNT6 GAS1 GAS2L1 GAS2L2 GAS7 GATM GBP1 GBP2 GBP4 GBP5 GCA GCHFR GCNT1 GCSAM GDF10 GFOD1 GFPT2 GFRA3 GGA2 GGT1 GGTLC1 GIT1 GLCCI1 GLIPR2 GLIS3 GLUL GNA11 GNAI1 GNAL GNAO1 GNAQ GNAZ GNG2 GNG7 GNG8 GNGT2 GNLY GOLGA6L6 GOLM1 GPC2 GPER1 GPR132 GPR137B GPR155 GPR27 GPR68 GPRASP1 GPRIN1 GPSM2 GRAMD1B GRAMD1C GRB10 GRK3 GSC GSTM1 GSTM2 GSTM3 GYG1 GZMA GZMB GZMH GZMK HAPLN3 HCN3 HEATR9 HECTD2 HES5 HES6 HHEX HIP1 HIVEP1 HIVEP2 HK2 HLA-DMA HLA-DMB HLA-DOA HLA-DPA1 HLA-DPB1 HLA-DQA1 HLA-DQA2 HLA-DQB1 HLA-DRA HLA-DRB1 HLA-DRB3 HLA-DRB4 HLA-DRB5 HLF HNRNPLL HOMER3 HOOK1 HOPX HOXB3 HOXB4 HOXB6 HOXB9 HPCAL4 HPS3 HRH3 HSBP1L1 HSPA1L HVCN1 HYKK ID2 IDH2 IER5L IFI30 IFI44L IFNG IFNGR2 IFT38 IGF1R IL10RA IL17C IL18RAP IL2 IL21R IL23A IL23R IL24 IL36A IL4I1 IL5RA IL6R IL6ST IL7 IL9R INF2 INPP5D IPCEF1 IQSEC2 IQSEC3 IRF5 IRF8 IRS2 ITGA5 ITGA6 ITGAL ITGAM ITGAV ITGB1 ITGB2 ITM2C ITPKA ITPRIPL1 ITPRIPL2 JAG2 JAKMIP1 JAKMIP2 JAZF1 JDP2 JSRP1 JUN KANK1 KATNAL1 KBTBD11 KCNJ15 KCNQ1 KCTD11 KCTD12 KCTD3 KHDC1 KIAA1671 KIF19 KIF21A KIF3C KIR2DL2 KIR2DL4 KIR2DS2 KIR2DS4 KIR3DL1 KIR3DL2 KIRREL2 KIT KLF7 KLHL13 KLHL29 KLHL34 KLRB1 KLRD1 KLRF1 KLRG1 KREMEN2 KRT18 KYNU LAG3 LAIR1 LAIR2 LAMB3 LAMP3 LANCL3 LAPTM4B LARP6 LATS2 LAX1 LAYN LCA5L LEF1 LGALS1 LGALS3 LGALSL LGI4 LGMN LGR6 LILRA3 LILRA4 LILRB1 LILRB3 LIM2 LIMK1 LLGL2 LMF1 LMO7 LOC389831 LPA LPAR3 LPAR5 LPCAT1 LPCAT4 LPP LRFN2 LRFN4 LRP12 LRP6 LRRC20 LRRC75B LRRC8B LRRN3 LSR LTF LTK LY96 LYN LYRM4 LYST MAF MAGI3 MAL MANEAL MAP2K3 MAP2K6 MAP3K20 MAP3K6 MARVELD2 MAST2 MATK MBOAT1 MCF2L MCOLN2 MCTP2 ME1 MECOM MEGF6 MELTF MESP1 MEST METAP1D METRNL METTL1 MGAT1 MICAL2 MICU3 MIDN MLC1 MMP23B MPP2 MPST MPV17L MPZL1 MS4A1 MSC MSL3 MT3 MTSS1 MTSS2 MTUS1 MUC1 MXD4 MXRA7 MXRA8 MYB MYBL1 MYC MYL5 MYO15B MYO18A MYO1F MYO1G MYO6 MYOM2 NAGS NBEA NBEAL2 NCALD NCAPH NCR1 NCR3 NCS1 NDRG1 NEK10 NEK2 NEK3 NEK6 NELL2 NETO2 NEURL1 NEXN NFATC2 NFIX NFKBIZ NGFR NHERF1 NIBAN1 NIBAN2 NINJ2 NIPAL2 NKG7 NKX3-1 NLN NME8 NMNAT3 NMUR1 NOC3L NOD2 NOG NPC1 NPM2 NPTX1 NR4A2 NR4A3 NRCAM NREP NRROS NT5DC2 NT5E NTN4 NTNG2 NTRK1 NTSR1 NUAK1 NUAK2 NUDT10 NUDT12 NUSAP1 NXPH4 OAF OASL OPLAH OR10H2 OSBPL3 OSBPL7 OSTF1 OXNAD1 OXT P2RY8 PACSIN1 PAICS PAK6 PALLD PAQR8 PARD6G PARP11 PARVB PAWR PCBP4 PCDHB9 PCDHGA7 PCDHGB2 PCOLCE PCSK5 PDCD1 PDE4A PDE4B PDE4DIP PDE9A PDGFA PDGFD PDGFRB PDIA5 PDK1 PDZD4 PDZK1 PELI1 PER2 PERP PFKFB2 PHGDH PHLDB2 PHTF1 PHYHD1 PIEZO1 PIF1 PIGZ PIK3AP1 PIK3CG PIK3R3 PIM2 PKD2 PLAAT2 PLAAT3 PLAC8 PLAG1 PLAUR PLCB1 PLCB3 PLCD1 PLCG2 PLD1 PLEC PLEK PLEKHA4 PLEKHA5 PLEKHF1 PLEKHG3 PLEKHG4 PLEKHO2 PLG PLK2 PLOD1 PLPP2 PLXNB2 PLXND1 PNMT PNPLA3 PODXL POU3F1 PPFIBP2 PPP1R14B PPP1R14C PPP1R16B PPP1R26 PPP2R2B PRAG1 PRDM1 PRDM12 PRELID2 PRF1 PRG4 PRKAR1B PRKCA PRKCH PRL PROK2 PRR5L PRSS23 PRSS35 PRXL2A PSAT1 PSD PSRC1 PSTPIP1 PTCH1 PTGDR PTGER2 PTGER4 PTGES3 PTGIR PTGR2 PTK2 PTK2B PTPN12 PTPN13 PTPN18 PTPN22 PTPRE PTPRJ PTPRK PTPRM PTPRO PYCARD PYCR1 PYDC1 PYHIN1 QPRT RAB13 RAB27B RAB38 RAB3D RAB43 RABGAP1L RAD54B RADIL RAI2 RALA RALGPS2 RAPGEF6 RASGEF1A RASGRF2 RASSF4 RAVER2 RBM11 RCAN2 RCAN3 RCBTB2 RDH10 REEP2 REG4 RETREG1 RGMA RGMB RGS12 RGS18 RGS2 RGS3 RGS9 RHBDF2 RHOC RHOU RIC3 RIMBP3 RIPK4 RMI2 RNF135 RNF144A RNF157 RNF166 RNF175 RNF19A RORB RORC RPS6KA4 RRAGD RTL5 RTN4R RTP5 RUNDC3B RUNX2 RXRA RYR1 S100A4 S100B S1PR5 SACK1F SAMD3 SAMD4A SAMSN1 SANBR SAP30 SASH3 SATB1 SATB2 SCAND3 SCARA5 SCD5 SCML1 SCN8A SDC4 SDK2 SELL SEMA4C SERINC5 SERP2 SERPINE2 SERPINF1 SERPINI1 SETBP1 SETD7 SFXN3 SFXN4 SGCD SGCE SGK1 SH2D1B SH2D2A SH3BGR SH3BP5 SH3RF3 SH3YL1 SHC2 SHF SIGLEC9 SIPA1L2 SIRPB1 SIRPG SIT1 SKAP2 SLA SLA2 SLAMF1 SLAMF6 SLAMF7 SLC15A3 SLC15A4 SLC16A10 SLC1A1 SLC1A4 SLC1A5 SLC1A7 SLC25A24 SLC25A42 SLC27A2 SLC27A3 SLC2A1 SLC2A14 SLC2A3 SLC2A8 SLC35G2 SLC40A1 SLC4A10 SLC4A4 SLC4A7 SLC52A1 SLC6A6 SLC6A8 SLC7A5 SLC8B1 SLCO4C1 SLFN11 SMARCA1 SMPD3 SMTN SNAI3 SNN SNTA1 SNTB2 SNTG2 SNX18 SNX9 SORT1 SOX13 SPAG1 SPART SPATA12 SPEG SPIN3 SPIN4 SPINK2 SPINT1 SPINT2 SPIRE1 SPMIP6 SPN SPON2 SREBF1 SRGAP2 SRGN SRXN1 ST3GAL4 ST3GAL5 ST6GALNAC2 ST6GALNAC3 ST8SIA1 STAG3 STAT1 STN1 STOM STXBP6 STYK1 SULT1B1 SYNE1 SYNM SYT11 SYTL2 SYTL3 TAC3 TAF4B TARP TASL TBC1D2B TBC1D4 TBX21 TBXA2R TCEA3 TCEAL2 TCEAL9 TCERG1L TEC TEKTIP1 TENT5C TESC TESPA1 TF TFEB TGFB1 TGFBI TGFBR3 THBS1 THEMIS2 TIGIT TIMP2 TK2 TLCD2 TLE1 TLR2 TLR3 TLR5 TM4SF19 TMC6 TMC8 TMCC3 TMEM123 TMEM17 TMEM200A TMEM220 TMEM255A TMEM272 TMEM273 TMSB15B TNF TNFAIP3 TNFRSF18 TNFRSF1B TNFSF12 TNFSF14 TNFSF9 TNIP3 TNNC1 TOB1 TOGARAM2 TOP1MT TOR4A TOX TOX2 TP63 TPM1 TPPP TPRG1 TPST1 TRABD2A TRAF1 TREML2 TRIM2 TRIM45 TRIQK TRPC3 TSACC TSHZ2 TSHZ3 TSKS TSPAN18 TSPAN33 TSPAN6 TSPOAP1 TST TTC16 TTC22 TTC28 TTC38 TTC7B TTN TUBA4A TXK TXNRD3 TYRO3 TYROBP UBD UBE2E2 UBXN10 UCK2 USP28 USP44 USP46 USP6NL VANGL1 VASH1 VIPR1 VIPR2 VIT VMO1 VSIR VSTM4 VWA5A WEE1 WHRN WIPI1 WNT1 XCL1 XCL2 YPEL1 ZBED2 ZBED3 ZBP1 ZBTB10 ZBTB16 ZBTB38 ZBTB7B ZBTB8A ZC3H12D ZC3H7B ZC3HAV1L ZCCHC24 ZEB2 ZFHX3 ZFP28 ZFYVE28 ZIK1 ZMIZ1 ZNF101 ZNF135 ZNF154 ZNF229 ZNF285 ZNF296 ZNF300 ZNF347 ZNF365 ZNF415 ZNF471 ZNF516 ZNF563 ZNF572 ZNF629 ZNF667 ZNF683 ZNF711 ZNF772 ZNF80 ZNF821 ZNF835 ZSCAN18

Column: srep27005-s2.xls-Differential_genes_4hr-Unnamed_0
Caption: Supplementary Table S2
Genes (1284): A1BG ABCA2 ABI3 ABLIM2 ACACA ACTA2 ACTC1 ACTN1 ACTN2 ACTN4 ACTRT3 ADAM12 ADAM19 ADAM22 ADAM8 ADAMTS1 ADAMTS4 ADARB1 ADGRA3 ADGRG1 ADGRG5 ADGRG6 ADHFE1 ADORA2A ADORA2B ADRB2 ADTRP AEBP1 AGAP1 AGFG2 AGMAT AGO4 AGPAT4 AGRN AHCY AHNAK AHRR AIF1 AIF1L AIG1 AIM2 AK1 AK5 AKAP13 AKR1C3 ALDH2 ALKBH2 ALOX5AP ALPK1 ANG ANK1 ANKLE1 ANKRD13B ANKRD28 ANKRD35 ANO7 ANXA1 ANXA2 ANXA4 ANXA5 AOAH AOC3 AP1S3 APAF1 APBA2 APOBEC3C APOBEC3F APOBEC3G APOBEC3H APOBR APOL3 APP ARC ARHGAP18 ARHGAP20 ARHGAP25 ARHGAP32 ARHGAP35 ARHGEF10 ARHGEF12 ARHGEF4 ARID3A ARID3B ARID5B ARMCX1 ARMCX2 ARMH1 ARRB1 ARRDC4 ASB2 ASIC1 ASNS ASPM ASPNAT ATL1 ATP2B4 ATP6V0A1 ATP8A2 ATP8B3 ATP9A ATXN1 ATXN7L1 AURKC AUTS2 B3GALT2 B3GALT4 B3GAT1 B3GNT9 BACE1 BACH2 BATF BBS12 BCAT1 BCL2L14 BCL3 BCL7A BCL9 BEND5 BEX1 BEX2 BEX3 BFSP1 BICD1 BIK BIRC3 BLK BMPR1A BMPR2 BPGM BRCA1 BST2 BTBD3 BTLA BUB1B C12orf75 C16orf54 C17orf58 C19orf33 C1RL C1orf21 C2CD4B C3orf52 C4BPB CA5B CA6 CAB39L CACNA2D2 CACNB3 CADM1 CALCA CALCOCO1 CALHM2 CAMK2N1 CAMKV CAMSAP2 CAPS2 CARD9 CBR1 CBR3 CBS CCDC106 CCDC112 CCDC136 CCDC181 CCDC50 CCDC74B CCKAR CCL18 CCL20 CCL23 CCL3 CCL3L3 CCL5 CCNE1 CCPG1 CCR1 CCR2 CCR4 CCR5 CCR7 CCR8 CD101 CD160 CD200 CD200R1 CD226 CD244 CD248 CD300A CD300C CD38 CD40LG CD58 CD68 CD70 CD72 CD80 CD8A CD9 CD99 CDC14B CDC14C CDCA7 CDCA7L CDH1 CDH23 CDHR1 CDHR3 CDK1 CDK20 CDKN1A CDKN2A CDKN2B CDS1 CEACAM21 CEBPA CEBPD CENPE CENPV CEP83 CERS6 CFH CFHR3 CFP CGB1 CGREF1 CHAC1 CHD7 CHKA CHML CHN1 CHN2 CHRNA6 CHST7 CIART CIITA CISD1 CKAP4 CLCF1 CLDND1 CLDND2 CLEC11A CLIC3 CLN6 CLSTN3 CLU CMC1 CMIP CMKLR1 CMTM6 CNKSR1 CNMD CNN3 CNOT12 CNOT6L COL18A1 COL5A1 COL5A3 COL6A1 COL6A2 COLGALT2 COLQ CPAMD8 CPEB1 CPEB4 CPM CPNE5 CPNE8 CPT1A CR2 CREB3L2 CREB5 CRIP1 CRTAP CSF2 CST3 CST7 CTBP2 CTDSP1 CTNNA1 CTSB CTSC CTSH CTSV CTSW CX3CR1 CXCL10 CXCL11 CXCL9 CXCR1 CXCR2 CXCR5 CXCR6 CXXC5 CYBA CYP1B1 CYP27B1 CYP2J2 CYRIA CYTH3 DACT1 DACT3 DAPK2 DCAF4 DCBLD2 DDC DDIT4L DENND3 DENND5A DEPDC7 DESI1 DGAT2 DHCR24 DHRS2 DKK3 DLC1 DLG3 DLG5 DLL1 DLL3 DMTN DNAH10 DNAH11 DNAI3 DNALI1 DNASE1L2 DOCK7 DOK6 DPY19L1 DPYSL2 DPYSL4 DRC11 DRC2 DRC9 DRD1 DSE DTHD1 DUSP19 DUSP4 DYNC2H1 E2F5 ECHDC3 ECRG4 ECT2 EDN1 EEIG2 EFCC1 EFNA1 EFNA5 EGR4 EID1 ELOVL6 ENC1 ENPP1 ENPP5 EOMES EPAS1 EPB41L1 EPB41L4A EPDR1 EPHA4 EPHX2 EPHX4 EPPK1 EPS8L1 EPSTI1 ERN1 ETV7 EVA1B EVC EVC2 EVPLL EXPH5 F2R F8 FADS3 FAM117B FAM153A FAM171A1 FAM216A FAM241B FAM43A FAM8A1 FAM90A7 FANCI FANCL FASLG FBLL1 FBLN7 FBP1 FBXL13 FBXO15 FBXO30 FBXO32 FCGBP FCGR2A FCGR2B FCGR3A FCGR3B FCHO2 FCRL3 FCRLB FES FEZ1 FGF2 FGFBP2 FGL2 FGR FHIT FJX1 FKBP1B FKBP7 FLI1 FLNB FLT1 FMO5 FOSL1 FOXD1 FOXD2 FOXJ1 FOXO4 FOXP4 FOXRED2 FRMD4B FRMD6 FST FZD2 FZD4 FZD7 GAB3 GABARAPL1 GAL GAL3ST1 GAL3ST4 GALM GALNT3 GAREM1 GAS1 GAS2L1 GAS7 GATA6 GATM GBP1 GBP4 GCK GCNT1 GDF10 GEM GFRA3 GGT1 GJA4 GJB6 GK5 GLDC GLIPR2 GLIS3 GNA15 GNAI1 GNAL GNAO1 GNAQ GNAZ GNG2 GNG8 GNGT2 GNLY GNPTAB GNS GOLIM4 GOLM1 GP1BB GPR137B GPR141 GPR157 GPR18 GPR183 GPR19 GPR27 GPR68 GPRIN1 GPRIN3 GPSM1 GPT2 GRAMD1B GRB10 GRK3 GRPEL1 GSC GSTM1 GSTM2 GSTM3 GSTM4 GZMA GZMB GZMH GZMK H1-5 H2AC19 H2AC7 HAPLN3 HAVCR2 HBA1 HCAR1 HDC HEATR9 HECTD2 HEG1 HERPUD2 HES5 HIP1 HK2 HLA-DMA HLA-DMB HLA-DOA HLA-DPA1 HLA-DPB1 HLA-DQA1 HLA-DQA2 HLA-DQB1 HLA-DQB2 HLA-DRA HLA-DRB1 HLA-DRB3 HLA-DRB4 HLA-DRB5 HLF HMGCS1 HNRNPLL HOMER1 HOMER3 HOOK1 HOPX HOXB3 HOXB4 HOXB5 HOXB6 HPCA HPCAL4 HPGD HRH3 HRK HSD11B2 HSF5 HSPA1L HYKK ICA1 ID1 ID2 IER5L IFIT3 IFNG IFNGR2 IFNL2 IFT38 IGF1R IGF2R IGFBP4 IL10 IL10RA IL13 IL17A IL18R1 IL18RAP IL21 IL22 IL23R IL26 IL31 IL4 IL4I1 IL5 IL6R IL7 IMPDH1 INF2 INPP4B INPP5D IQCN IQGAP1 IQGAP2 IQSEC2 IRF5 IRF8 IRS2 ISM1 ITGA4 ITGA5 ITGA6 ITGAM ITGAV ITGB1 ITPRIPL2 JAKMIP1 JAKMIP2 JAKMIP3 JAM3 JAZF1 KANK2 KAT2B KATNAL1 KAZN KBTBD11 KCNA3 KCNG3 KCNN3 KCNQ1 KCNS1 KCTD11 KCTD12 KCTD3 KHDC1 KIAA0825 KIAA1671 KIAA1958 KIF13B KIF19 KIF3C KIR2DL2 KIR2DL4 KIR2DL5A KIR2DS1 KIR2DS2 KIR2DS4 KIR3DL1 KIR3DL2 KIRREL2 KLF12 KLF6 KLF8 KLHL29 KLHL34 KLRB1 KLRC1 KLRC4 KLRD1 KLRF1 KLRG1 KREMEN2 KRT18 KYNU LAG3 LAIR1 LAIR2 LAMP3 LANCL3 LAPTM4B LARP6 LATS2 LAYN LEF1 LEPROT LGALS1 LGALS3 LGMN LGR6 LHX6 LIF LILRA3 LILRA4 LILRB1 LILRB3 LIM2 LIMA1 LIPG LMO7 LMTK1 LOC389831 LPA LPAR3 LPAR5 LPAR6 LPCAT1 LPCAT4 LPL LRATD2 LRFN2 LRFN5 LRP10 LRP12 LRP6 LRRC20 LRRC8D LRRN3 LTC4S LTK LY6K LY96 LYN LYPD3 LYRM4 LYST MAF MAN1C1 MAP3K20 MAP3K6 MAP3K8 MARVELD2 MATN1 MBNL2 MBOAT1 MBP MCF2L MCOLN2 MCTP2 MDN1 ME1 MEGF6 MEI1 MELK MESP1 MEST METAP1D METRNL MGAT5B MIA MICAL2 MICU3 MLC1 MMP23B MMS22L MPST MPZL2 MS4A1 MSC MSMO1 MT3 MTAP MTHFD1L MTHFD2L MTSS1 MTSS2 MTUS1 MTUS2 MXD4 MXRA7 MXRA8 MYB MYBL1 MYC MYO1B MYO1F MYO1G MYO6 MYOCD N4BP3 NAGS NBEA NBEAL2 NCAPH NCOA2 NCR1 NCR3 NDRG1 NEFM NEK10 NELL2 NET1 NEURL1 NEURL2 NEXN NFATC2 NFIA NFIL3 NFIX NGFR NHS NIBAN1 NINJ2 NIPA1 NIPAL2 NKD2 NKG7 NKX3-1 NLN NLRP6 NME8 NMNAT3 NMUR1 NOB1 NOCT NOD2 NOG NOS1 NOTCH4 NPAS2 NPPC NPTX1 NPTX2 NPW NRCAM NREP NRIP1 NRM NRROS NT5E NTN1 NTN4 NTRK1 NTSR1 NUAK1 NUAK2 NUCB2 NUDT10 NUDT11 NUDT12 NUTM2A NXPH4 OAF OPLAH OPN3 OPTN OR10H2 OR51A7 OSGIN1 OSTF1 OXNAD1 P2RY8 P4HA2 PACSIN1 PALLD PAM PAQR4 PARD6G PARP15 PARVB PAWR PBX1 PCBP4 PCDHGA7 PCOLCE PCSK5 PCTP PDCD1 PDE4A PDE4DIP PDE7A PDE9A PDGFD PDGFRB PDIA5 PDK1 PDLIM7 PDZK1 PEAK1 PER3 PERP PEX5 PFAS PFKFB2 PHGDH PHLDA3 PHLDB2 PHTF1 PHTF2 PICALM PIF1 PIGV PIGZ PIK3AP1 PIK3CG PIK3R3 PIP4K2A PITPNM2 PKD2 PLAAT3 PLAG1 PLAU PLCB1 PLCD1 PLCG2 PLD1 PLEK PLEK2 PLEKHA5 PLEKHF1 PLEKHG1 PLEKHG3 PLEKHG4 PLEKHO2 PLG PLK2 PLXNB2 PLXND1 PMCH PNPLA3 PNPLA8 PODXL2 POLE POLR3G POU2AF1 POU2F2 PPARGC1B PPAT PPFIBP2 PPP1R26 PPP2R2B PRDM1 PREX1 PRF1 PRKAR1B PRKCA PRKCQ PROK2 PRPS2 PRR5L PRR7 PRSS23 PRSS35 PRXL2A PSAT1 PSTPIP1 PTGDR PTGDR2 PTGER2 PTGIR PTGS2 PTK2 PTPN1 PTPN12 PTPN13 PTPN18 PTPN4 PTPN6 PTPRC PTPRCAP PTPRJ PTPRK PTPRM PYCARD PYCR1 PYHIN1 RAB11FIP1 RAB13 RAB27B RAB3D RAG1 RAI2 RALGPS2 RAMP1 RAP1GAP2 RASGEF1A RASL11B RASSF4 RBFOX2 RBKS RBM11 RCAN2 RCBTB2 RCN1 RDH10 REG4 RETREG1 RFESD RGMB RGS1 RGS18 RGS2 RGS9 RHOC RHPN2 RIC3 RILPL2 RIPK4 RMI2 RNF125 RNF135 RNF144B RNF19A RNF19B RORA RORB RORC RPP25 RPS6KL1 RRAGD RRP1 RTKN2 RTL5 RUBCNL RUMY4 RUNDC3B RUNX2 RXRA RYR1 S100A11 S100A4 S1PR5 SACK1F SALL4 SAMD3 SAMD4A SANBR SASH3 SATB2 SCARB1 SCD SCD5 SCML1 SCML2 SCN8A SDC4 SEH1L SELL SELP SELPLG SEMA4C SEMA7A SERP2 SERPINE2 SERPINF1 SESN2 SETBP1 SFMBT2 SFXN1 SFXN4 SGCD SGCE SGSH SH2D1B SH2D4A SH2D5 SH3BGRL2 SH3BP5 SH3KBP1 SH3PXD2B SH3YL1 SHC2 SHMT2 SIK1 SIRPB1 SIRPG SIT1 SKAP2 SLC12A7 SLC13A3 SLC14A1 SLC15A3 SLC16A10 SLC19A1 SLC19A2 SLC1A7 SLC25A24 SLC25A37 SLC26A11 SLC27A2 SLC27A3 SLC2A8 SLC2A9 SLC35D4 SLC35G2 SLC39A14 SLC39A8 SLC43A3 SLC46A1 SLC4A10 SLC4A4 SLC6A9 SLC7A11 SLC7A3 SLC7A6 SLC9A9 SLCO4A1 SLCO4C1 SLF1 SLFN11 SMAD7 SMARCA1 SMARCD3 SNAI1 SNAI3 SNN SNTG2 SNX10 SNX24 SNX8 SOCS2 SOD2 SORD SORT1 SOX13 SPAG1 SPART SPEG SPIN3 SPIN4 SPINK2 SPINT1 SPN SPON2 SPRED2 SPRY1 SPTBN5 SQLE SRGAP2 SSC5D ST6GALNAC3 ST8SIA1 ST8SIA4 STAC2 STAP2 STAT1 STEAP1 STOM STRIP2 STXBP6 STYK1 SUPT3H SYDE2 SYNE1 SYNJ2 SYNM SYT11 SYTL2 SYTL3 TAC3 TAGLN3 TAMALIN TANK TAPBP TARP TASL TBKBP1 TBXA2R TCEA3 TCEAL2 TCEAL9 TCERG1L TCF19 TDRD9 TEC TENT5C TERT TESK1 TEX19 TF TGFBI TGFBR3 TGIF2 THBS2 THEM4 THEMIS2 TIAM2 TIGIT TIMD4 TIMM17B TIMP2 TIPIN TK2 TLCD2 TLE1 TLR2 TLR3 TLR5 TM4SF19 TMCC3 TMEM107 TMEM120B TMEM121 TMEM171 TMEM200A TMEM220 TMEM268 TMEM272 TMEM273 TMEM38B TMEM51 TMEM97 TMIE TMIGD2 TNF TNFRSF21 TNFSF11 TNFSF13B TNFSF9 TNIP3 TNK1 TNNC1 TOB1 TOGARAM2 TOP1MT TOR4A TOX TP63 TPRG1 TPST1 TRABD2A TRIB1 TRIB2 TRIM45 TRIM7 TRPC3 TRPS1 TSHZ2 TSHZ3 TSPAN2 TSPAN33 TSPOAP1 TSPYL5 TST TTC16 TTC28 TTC38 TTN TWSG1 TXK TXNRD3 TYMS TYROBP UBD UBE2E2 UBE3D UCHL1 UEVLD UNC45B UPP1 USP28 USP44 USP46 USP53 USP6NL UTP15 UTS2 VANGL1 VASH1 VAV3 VCAM1 VCL VEGFA VIPR1 VMO1 VSIG10 VSTM4 VWCE VXN WDFY4 WDR76 WEE1 WHRN WIPF1 WIPI1 WNK1 WNT1 XCL1 XCL2 YPEL1 ZBED2 ZBED3 ZBED8 ZBP1 ZBTB16 ZBTB18 ZBTB38 ZBTB7B ZBTB8A ZDBF2 ZEB2 ZFP36L1 ZFYVE28 ZFYVE9 ZIK1 ZNF135 ZNF154 ZNF165 ZNF229 ZNF239 ZNF285 ZNF300 ZNF318 ZNF365 ZNF415 ZNF439 ZNF516 ZNF532 ZNF563 ZNF572 ZNF629 ZNF667 ZNF683 ZNF704 ZNF711 ZNF821 ZNRF1 ZSCAN18 ZSWIM1

Column: srep27005-s2.xls-Differential_genes_24hr-Unnamed_0
Caption: Supplementary Table S2
Genes (1530): AASS ABAT ABCA2 ABCG2 ABLIM1 ABTB1 ABTB2 ABTB3 ACOX3 ACSM3 ACTA2 ACTC1 ACTN4 ADAD2 ADAM12 ADAM19 ADAM8 ADAMTS14 ADAMTS4 ADD2 ADGRA3 ADGRG1 ADGRG5 ADGRG6 ADM ADORA2A ADPRH ADRB2 AEBP1 AFAP1 AGAP1 AGO4 AGPAT4 AHCY AHNAK AIF1 AIF1L AIFM3 AIG1 AIM2 AK5 AKAP13 AKR1C3 AKR1E2 ALDH1L2 ALDH2 ALDH7A1 ALKBH2 ALOX5AP ALPK1 ANG ANGPTL4 ANK1 ANK3 ANKEF1 ANKLE1 ANKRD12 ANKRD34A ANKRD7 ANLN ANO6 ANTXR2 ANXA1 ANXA2 ANXA8L1 AOAH AOC3 APBA2 APBB2 APOBEC3G APOBEC3H APOL3 APOL4 APP ARAP2 ARB2A ARHGAP11A ARHGAP21 ARHGAP23 ARHGAP25 ARHGAP26 ARHGAP31 ARHGAP32 ARHGAP35 ARHGEF10 ARHGEF4 ARID5B ARL11 ARL3 ARMC2 ARMCX1 ARMCX2 ARMH1 ARRB1 ARRDC4 ASB13 ASF1B ASGR1 ASIC1 ASPM ASRGL1 ASXL2 ATAD2 ATAD5 ATCAY ATF7IP ATL1 ATOSA ATP1B2 ATP2B4 ATP8A2 ATP8B4 ATP9A ATXN1 ATXN7L1 AUH AUNIP AURKB AUTS2 B3GALT2 B3GALT4 B3GAT1 B3GNT9 B4GALT1 BATF BAZ2A BCAS3 BCL2L11 BCL3 BCL6 BCL7A BCOR BEGAIN BEND5 BEX1 BEX3 BFSP1 BIRC5 BLK BLTP1 BMAL1 BMF BMI1 BMP1 BRCA1 BRCA2 BRIP1 BRME1 BSPRY BST1 BST2 BTBD3 BTD BTLA BTN2A2 BUB1 BUB1B C14orf132 C1orf21 C21orf58 C2CD2 C2CD4B C2orf81 C3orf52 C4orf46 C9orf43 C9orf72 CA5B CA6 CACNA2D2 CACNB3 CADM1 CALCA CALCOCO1 CALHM2 CALML4 CAMK1 CAMK2B CAMK2N1 CAMKK1 CAMKV CAPN2 CAPN8 CAPS2 CARD11 CARMIL1 CASS4 CATSPER1 CBLB CCDC102A CCDC106 CCDC150 CCDC181 CCDC34 CCDC50 CCL1 CCL17 CCL18 CCL20 CCL23 CCL3 CCL3L3 CCL4 CCL5 CCNA2 CCND3 CCNE2 CCNG2 CCPG1 CCR1 CCR2 CCR4 CCR5 CCR6 CCR8 CD19 CD200 CD226 CD248 CD38 CD40LG CD58 CD63 CD70 CD80 CD86 CD9 CD96 CD99 CDC14B CDC14C CDC20 CDC25A CDC25C CDC42BPA CDC45 CDC6 CDCA2 CDCA3 CDCA5 CDCA7 CDCA8 CDCP1 CDH1 CDH23 CDHR1 CDK1 CDK18 CDK19 CDK6 CDKL5 CDKN1A CDKN1B CDKN1C CDKN2A CDKN3 CDT1 CDYL2 CEACAM21 CEBPA CEBPD CENPA CENPF CENPH CENPI CENPK CENPM CENPN CENPP CENPQ CENPU CENPV CENPW CEP112 CEP120 CEP128 CEP55 CFAP68 CFAP92 CFH CFHR3 CGN CGREF1 CHAF1A CHD6 CHEK1 CHRNA6 CHST11 CHST12 CHST7 CIART CIBAR1 CIITA CIMIP2B CIP2A CIT CITED4 CKB CKS1B CLCF1 CLEC11A CLIC3 CLIC5 CLIP2 CLMN CLSTN3 CLU CMBL CMKLR1 CMTM6 CMTM8 CNN3 CNNM2 COCH COL27A1 COL5A2 COL5A3 COL6A1 COL6A3 COL8A2 COLGALT2 CPEB1 CPEB2 CPEB4 CPM CR2 CRACD CREB3L2 CREBBP CREBRF CRIM1 CRIP1 CRIP2 CRIP3 CRTAM CSF1 CSGALNACT2 CST3 CST7 CTBP2 CTDSPL CTLA4 CTNNA1 CTSF CTSH CTSW CTSZ CX3CR1 CXADR CXCL10 CXCL13 CXCL9 CXCR2 CXCR4 CXCR5 CXCR6 CXXC5 CYB5R2 CYP2J2 CYRIA CYTH4 DAB2IP DACT1 DAPK2 DBNDD1 DBP DCBLD2 DDAH2 DDC DDIAS DDIT4L DENND2C DENND3 DEPDC4 DGAT2 DHFR DHFR2 DIAPH3 DISC1 DIXDC1 DKK3 DLC1 DLG5 DLGAP4 DLGAP5 DLL1 DLX5 DMC1 DMTN DMXL2 DNA2 DNAAF9 DNAH14 DNAI3 DNAJB9 DNAJC28 DNAJC6 DNASE1L2 DOCK6 DOK4 DPY19L1 DPYSL4 DRC11 DRC2 DRC4 DRC9 DSCC1 DTHD1 DTL DUSP4 DUSP5 DUSP6 DUSP8 DUT DYDC2 DYRK1A E2F1 E2F2 E2F5 E2F7 E2F8 ECHDC3 ECRG4 EEF1A2 EEIG2 EEPD1 EFCC1 EGR2 EGR3 EIF2AK2 ELAPOR2 EMP1 ENC1 ENPP1 EOMES EPAS1 EPB41L1 EPB41L4A EPB41L4B EPCAM EPHA4 EPHX2 EPHX4 ERCC6 ERCC6L ERI2 ERN1 ERO1B ERRFI1 ESCO2 ETV6 EVA1B EVC EVPLL EXO1 EXTL3 F2R FADS3 FAM110C FAM117B FAM131B FAM13A FAM13B FAM153A FAM167A FAM171A1 FAM43A FAM53B FAM89B FAM90A1 FAM90A7 FANCB FANCD2 FANCI FASLG FBLN2 FBLN7 FBN1 FBP1 FBXL13 FBXL5 FBXO11 FBXO15 FBXO30 FBXO32 FBXW10 FCGR3A FCGR3B FCHO2 FCRL3 FEN1 FES FGFBP2 FGL2 FGR FHIT FJX1 FKBP1B FLVCR2 FNDC9 FOSB FOSL2 FOXC1 FOXD1 FOXD2 FOXE1 FOXJ1 FOXM1 FOXO4 FOXP3 FOXRED2 FRG2 FRMD4A FRMD4B FSD1 FTMT FURIN FUT7 FZD2 FZD7 GAB2 GABARAPL1 GADD45A GADD45G GAL GALM GALNT12 GALNT14 GALNT18 GALNT3 GALNT4 GAMT GAS7 GATA3 GATM GBP1 GBP3 GCK GDF10 GEM GEN1 GFRA3 GGN GGT1 GINS1 GINS2 GINS3 GINS4 GJA3 GJB6 GJC3 GLB1L3 GLDC GLIPR1 GLIPR2 GLIS3 GLS2 GMPR GNA11 GNA15 GNAI1 GNAL GNAO1 GNAQ GNG4 GNLY GNPDA1 GNPTAB GOLGA6L6 GOLIM4 GOLM1 GOLM2 GPC2 GPNMB GPR137B GPR141 GPR171 GPR183 GPR27 GPR55 GPRIN3 GRAMD1B GRB10 GREM2 GRK3 GSC GSDME GSTM1 GSTM2 GTSE1 GZMA GZMH GZMK H1-5 H2AB2 H2AC19 H2AC6 HAPLN3 HASPIN HAVCR2 HBA1 HBA2 HBB HBP1 HBQ1 HCAR1 HECTD2 HELLS HEMGN HES5 HESX1 HGSNAT HIP1 HJURP HLA-DMA HLA-DOA HLA-DPA1 HLA-DPB1 HLA-DQA1 HLA-DQA2 HLA-DRA HLA-DRB1 HLA-DRB3 HLA-DRB4 HLA-DRB5 HMBOX1 HMGA1 HMOX1 HNRNPA1 HNRNPA1L2 HOMER3 HOOK1 HOPX HOXB3 HOXB5 HOXB6 HOXB8 HRH1 HRH3 HROB HSBP1L1 HSPA4L HVCN1 HYKK ID2 IDH2 IDS IER5 IFI44L IFITM1 IFITM3 IFNG IFNGR2 IGF2 IGFBP2 IGFBP3 IGFLR1 IGSF3 IKZF2 IKZF3 IL10 IL10RA IL13 IL15 IL17A IL18RAP IL21 IL22 IL23R IL26 IL2RA IL3 IL31 IL4 IL4I1 IL5 IL6R IL9 INSM1 IQGAP2 IQSEC1 IQSEC2 IRF5 IRF8 IRX5 ISM1 ITGA4 ITGAM ITGAX ITGB1 ITPRIPL2 JAG2 JAKMIP1 JAKMIP2 JARID2 JUN KAT2B KAT6A KATNAL1 KAZN KBTBD11 KCNA3 KCNG3 KCNK1 KCNN3 KCNQ1 KCNS1 KCNV2 KCTD12 KCTD3 KCTD7 KDM4D KDM5B KHK KIAA0408 KIAA0513 KIAA1549 KIF11 KIF13B KIF14 KIF15 KIF18A KIF18B KIF19 KIF24 KIF26A KIF2C KIF3A KIF3C KIF4A KIFC1 KIR2DL2 KIR2DL4 KIR2DL5A KIR2DS1 KIR2DS2 KIR2DS4 KIR3DL1 KIR3DL2 KLF12 KLF2 KLF6 KLHL13 KLHL23 KLHL24 KLHL29 KLHL34 KLRB1 KLRC1 KLRC2 KLRC4 KLRD1 KLRF1 KLRG1 KLRG2 KMT2A KMT5B KNL1 KNTC1 KRABD1 KREMEN2 KRT18 KYNU LAG3 LAIR1 LAIR2 LAMA2 LAMP3 LANCL3 LAPTM4B LARP6 LATS2 LAYN LBH LDLRAP1 LEF1 LGALS1 LGALS3 LGALS9 LGALSL LGR6 LIF LILRA3 LILRA4 LILRB1 LILRB3 LIM2 LIMA1 LIMS2 LMCD1 LMNA LMO7 LONRF2 LPA LPAR3 LPAR6 LPCAT1 LPL LRFN2 LRFN5 LRP10 LRP12 LRRC20 LRRFIP2 LRRN3 LTBR LTK LY6K LYN LYPD3 LYPD5 LYRM7 LYST MACC1 MACF1 MAD2L1 MAF MALL MAMLD1 MAN1A2 MAOA MAP1A MAP1LC3A MAP3K6 MAP3K8 MAP7D2 MAPK8IP3 MBD2 MBNL2 MBOAT2 MCC MCF2L MCM10 MCM2 MCM4 MCM7 MCM8 MCOLN2 MCTP2 MDGA1 ME1 MED13 MEI1 MEIOB MELK MELTF MEST METRNL MFSD6L MGAT3 MIA MIB1 MICAL2 MICU3 MKI67 MLC1 MMP23B MMS22L MND1 MOCS1 MPP3 MPST MPZL2 MSC MT3 MTAP MTFR2 MTMR6 MTSS1 MTSS2 MTUS1 MXD1 MXD4 MXRA7 MXRA8 MYADM MYBL1 MYBL2 MYO1B MYO1C MYO1F MYO1G MYO5A MYO6 MYO9B MYOM1 MYOZ3 N4BP3 NACAD NALF2 NBEA NCALD NCAPG NCAPG2 NCAPH NCR1 NCS1 NDC80 NDRG1 NDRG4 NECTIN3 NEFM NEIL3 NEK2 NEK7 NELL2 NET1 NEURL2 NEXN NF1 NFATC2 NFIA NFIL3 NFIX NGFR NHS NHSL3 NIBAN1 NINJ2 NIPA1 NIPAL2 NKD2 NKG7 NLGN4Y NLN NLRP3 NLRP6 NME8 NMNAT3 NOD2 NOG NOL3 NPM2 NPTX1 NPW NR1I2 NR3C1 NRCAM NREP NT5E NTN4 NTNG2 NTRK1 NTRK2 NUAK1 NUDC NUDT10 NUDT12 NUF2 NUSAP1 NUTM2A OASL ODAD4 OGDHL OIP5 OLIG3 OPN3 OPTN OR10H2 ORC1 ORC6 OSBPL1A OSBPL3 OSTF1 OVOL1 OXCT2 OXNAD1 P2RX5 P2RY8 PACSIN1 PADI4 PAGE2B PAK6 PALLD PARD6G PARP15 PARP9 PARPBP PAWR PBK PBX4 PCDHB11 PCDHGA7 PCDHGB2 PCLAF PCMTD1 PCNA PCOLCE2 PDE4A PDE4B PDE9A PDGFA PDGFB PDGFRB PDLIM2 PDLIM4 PDZD4 PELI2 PERP PEX5 PFKFB2 PFN2 PHC3 PHEX PHF2 PHKA1 PHLDA1 PHLDB2 PICALM PIERCE1 PIF1 PIK3AP1 PIK3CG PIK3R6 PIMREG PINK1 PITPNM1 PJVK PKMYT1 PLAAT3 PLAC8 PLAG1 PLAT PLAU PLCB1 PLCG2 PLCL1 PLD1 PLEC PLEK PLEK2 PLEKHA5 PLEKHG1 PLEKHG3 PLEKHN1 PLEKHO2 PLG PLK4 PLXNA2 PLXNB2 PLXNC1 PLXND1 PMCH PMP22 PNMA2 PNMT PNOC PNPLA8 POC1A POLD3 POLE2 POLQ POLR3H PPARG PPARGC1B PPAT PPFIBP1 PPFIBP2 PPP1R14C PPP1R16B PPP1R26 PPP1R37 PPP2R2B PPP2R5A PPP3CA PRC1 PRDM1 PRDM13 PRELID2 PRF1 PRKAR1B PRKCE PROK2 PRPS2 PRR5-ARHGAP8 PRR5L PRSS23 PSMC3IP PTCH1 PTGDR PTGER2 PTGIS PTGR2 PTK2 PTMS PTPN12 PTPN13 PTPRJ PTPRM PTPRN2 PTTG1IP PYHIN1 RAB11FIP1 RAB13 RAB20 RAB37 RAB3B RAB6A RABGAP1L RAD51 RAD51AP1 RAD54B RAD54L RALB RAMP1 RAP1GAP2 RAPGEF1 RASD1 RASGEF1A RASGRP1 RASL10B RASSF4 RBM11 RCAN2 RCBTB2 RDH10 RECQL4 REG4 RENBP RETREG1 RETREG3 RFC3 RFFL RGMB RGS1 RGS12 RGS18 RGS2 RGS9 RHBDF2 RHOB RHOC RHPN2 RIBC2 RIC3 RIN1 RIPK4 RMI2 RNF125 RNF157 RNF175 RNF19A RNF19B RNF212 ROBO1 ROR2 RORA RORC RPP25 RPRD1A RPS6KL1 RRAGD RRM2 RTL5 RTN2 RTN4RL1 RUMY4 RUNX1 RUNX2 RXRA RYBP RYR1 S100A4 S100B S1PR2 S1PR5 SACK1F SALL4 SAMD13 SAMD14 SAMD3 SAMD4A SAPCD1 SARDH SATB1 SATB2 SCAND3 SCD5 SCG5 SCML1 SCML4 SDK1 SEC14L1 SECISBP2L SERPINB8 SERPINE2 SERPINF1 SETBP1 SFXN1 SGCD SGCE SGO1 SGPL1 SH2D4A SH2D5 SH3BGRL2 SH3BP5 SH3KBP1 SH3PXD2B SHCBP1 SIK3 SIRPB1 SIRPG SKA1 SKA3 SKI SKP2 SLC13A3 SLC15A3 SLC16A10 SLC16A9 SLC1A7 SLC25A10 SLC25A15 SLC26A11 SLC26A4 SLC2A8 SLC30A4 SLC31A1 SLC35D2 SLC35G2 SLC38A2 SLC40A1 SLC41A2 SLC43A2 SLC4A10 SLC4A4 SLC52A1 SLC60A1 SLC6A13 SLC6A8 SLC7A4 SLC9A9 SLCO3A1 SLFN5 SMAD7 SMARCA2 SMARCD3 SMIM14 SMOX SNN SNTB2 SNTG2 SNX18 SNX24 SOAT2 SORBS1 SORT1 SOWAHA SOX12 SOX13 SOX5 SP4 SPAG5 SPAG9 SPART SPATA6 SPC24 SPC25 SPEG SPINK2 SPINT1 SPMIP6 SPON1 SPON2 SPR SPRY1 SPRY2 SPSB1 SPSB3 SPTBN5 SQOR SRGN SSH1 SSX2IP ST6GALNAC3 ST8SIA1 ST8SIA4 STAG3 STAP1 STAP2 STAT1 STC2 STEAP1 STIL STING1 STK33 STOX1 STRN STX1A STX5 STXBP6 STYK1 SUGCT SUSD1 SUSD3 SUV39H2 SWT1 SYCE2 SYNE1 SYNE2 SYNE3 SYNM SYT11 SYT3 SYTL2 SYTL3 TACC3 TANK TARP TBC1D16 TBXAS1 TCAF1 TCEA3 TCEAL2 TCEAL9 TCERG1L TCF15 TCF19 TCF7 TCHH TCP11L2 TCTN1 TEAD4 TEDC2 TENT5C TERT TESK2 TESMIN TET2 TG TGFBI TGFBR1 TGFBR3 TGIF1 TIAM2 TICRR TIMD4 TIMM17B TIMP1 TIMP2 TJP2 TK1 TLCD2 TLE1 TLK2 TLR1 TLR2 TLR9 TMCC1 TMCC3 TMCO2 TMED9 TMEM139 TMEM158 TMEM200A TMEM220 TMEM25 TMEM273 TMEM31 TMEM45A TMEM51 TMEM54 TMEM71 TMEM88 TMIGD2 TMSB15A TMTC3 TNF TNFAIP2 TNFAIP3 TNFAIP8 TNFRSF13C TNFRSF18 TNFRSF21 TNFRSF4 TNFRSF9 TNFSF13 TNFSF13B TNFSF4 TNFSF9 TNIP3 TNK2 TNNI2 TONSL TOP2A TOX TOX2 TP53INP1 TP53INP2 TP63 TPCN1 TPD52L1 TPRG1 TPX2 TRABD2A TRAIP TRAP1 TRERF1 TRIB1 TRIB2 TRIM6 TRIM7 TRIM9 TRIP13 TRMU TROAP TSC22D3 TSHZ3 TSKS TSPAN2 TSPAN33 TSSK2 TST TTC23 TTC28 TTC38 TTK TUBB2A TUSC1 TUT7 TWIST1 TWSG1 TXNRD3 TYMS TYROBP UBD UBE2C UBE2E2 UBE2L6 UBE2T UBXN4 UCHL1 UCHL5 UHRF1 ULBP2 UNC13B UNG UNKL UPP1 USP44 USP46 USP6NL UST VANGL1 VASN VCAM1 VCL VIM VIPR1 VIT VSIG10 VSTM4 VWCE WASF1 WDHD1 WDR27 WDR4 WDR62 WIPI1 WNK1 WNT1 WNT7B WSB2 WWTR1 XCL1 XCL2 XRCC2 YPEL1 YPEL2 YPEL3 YPEL5 YWHAZ ZBED2 ZBED3 ZBTB1 ZBTB16 ZBTB20 ZBTB38 ZBTB41 ZBTB46 ZBTB7B ZBTB8A ZC3H12C ZCCHC24 ZDHHC14 ZEB2 ZFHX2 ZFHX3 ZFP36L1 ZFR2 ZFYVE1 ZFYVE28 ZFYVE9 ZGRF1 ZIK1 ZMYND12 ZNF215 ZNF229 ZNF239 ZNF285 ZNF311 ZNF318 ZNF334 ZNF345 ZNF365 ZNF367 ZNF415 ZNF45 ZNF503 ZNF516 ZNF528 ZNF532 ZNF615 ZNF660 ZNF665 ZNF667 ZNF683 ZNF697 ZNF704 ZNF80 ZNF835 ZNF93 ZNG1F ZNRF1 ZP3 ZSWIM1 ZSWIM6 ZSWIM8 ZWINT
